Source: Rummagene, which extracts columns of genes from supplementary tables. Genes are given as human symbols even where the study used another organism, and not in the table's order.

Genes (12): CYP17A1, SLC2A4, DMRT1, ACTA1, SSTR2, ADIPOQ, EPHX1, TRPA1, ACP5, ABCC8, ADCY4, PRL
Column: 41598_2020_Article_78349.nxml--Gene_symbol
Caption: TRPA1, and AMPK signaling pathway (ADIPOQ and SLC2A4). The results are shown in Table **11**  The expression profiles of selected genes from microarray and RT-PCRABCC8TRPA1PRLADIPOQSLC2A4CYP17A1ADCY4ACP5DMRT1ACTA1SSTR2EPHX1

Paper: PMC7722855
